Paper: PMC10052610
Gene lists read by software from the paper's tables and supplementary files (Rummagene). Names were converted to human gene symbols, whatever the organism studied; row order is not kept.

Column: jpm-13-00550.nxml--Unnamed_1
Caption: mRNAs were visualized under the criteria of |log2FC| ≥ 1 and p < 0.05 (**Table 1**)  The 385 differentially expressed genes (DEGs) obtained by high-throughput sequencingGene SymbolMEF2BPLCH2HELBASIC3PSD2RGS16ARV1CCDC187PLXDC1IGF2BP3CLHC1DNHD1SACSH1-4ANKRD36ZNF117
Genes (16): IGF2BP3 CCDC187 HELB H1-4 PLCH2 CLHC1 PSD2 DNHD1 ARV1 ZNF117 PLXDC1 ANKRD36 RGS16 MEF2B SACS ASIC3
